Paper: PMC9886283 (part 164 of 238)
Gene lists read by software from the paper's tables and supplementary files (Rummagene). Names were converted to human gene symbols, whatever the organism studied; row order is not kept.

Column: Table1.XLSX-target_module_dn_symbol-Unnamed_120
Caption: Click here for additional data file
Genes (2457): A2M AAK1 AATF ABCB4 ABCD4 ABCG1 ABHD17A ABI1 ABI3BP ABLIM1 ACACA ACAP2 ACAT2 ACBD4 ACD ACE ACE2 ACHE ACLY ACOT7 ACOT9 ACP1 ACP5 ACTB ACTL6B ACTMAP ACTR1A ACTR1B ACTR6 ACVR1 ACYP1 ADA2 ADAM11 ADAMDEC1 ADAMTS3 ADAMTS6 ADAMTS8 ADAP1 ADARB1 ADCY1 ADCY2 ADGRB2 ADGRG1 ADH1A ADH1C ADH5 ADIPOR1 ADISSP ADK ADM ADO ADORA1 ADORA3 ADSL ADTRP AGFG1 AGFG2 AGPAT4 AGPS AGT AHCYL1 AHSA1 AIMP1 AK1 AK2 AKAP3 AKAP6 AKAP7 AKAP8L AKR1A1 AKR1C1 AKR7A2 AKR7A3 AKT1 ALAD ALAS1 ALDH3B1 ALDH8A1 ALDOA ALG3 ALG5 ALOX15B ALPK1 AMBRA1 AMD1 AMIGO2 AMOT AMOTL2 AMT ANAPC10 ANG ANGPTL2 ANKH ANKMY2 ANKRD17 ANKRD26 ANKRD27 ANP32A ANP32B ANXA1 ANXA2 ANXA6 ANXA7 AP1S2 AP2M1 AP2S1 AP3B1 AP3B2 APAF1 APBA2 APC2 APEX1 API5 APIP APOBR APOL2 APOLD1 APOO APP APPBP2 APRT AQP5 ARAP1 ARB2A ARC ARFGAP3 ARFIP2 ARHGAP1 ARHGAP12 ARHGAP19 ARHGAP25 ARHGAP35 ARHGDIB ARHGEF10L ARHGEF2 ARHGEF3 ARHGEF4 ARHGEF5 ARID5B ARL1 ARL15 ARL2 ARL2BP ARL3 ARL4C ARL5A ARL6IP1 ARL6IP4 ARL8B ARMCX3 ARMCX6 ARMH3 ARNT2 ARPC1B ARPC3 ARPC4 ARPC5L ARPP19 ARSA ART4 ASAP3 ASCC3 ASRGL1 ASS1 ATAD2 ATAD3A ATF5 ATF6 ATG2A ATG5 ATG9A ATIC ATMIN ATN1 ATOX1 ATP13A2 ATP1A1 ATP1B1 ATP1B2 ATP1B3 ATP2A3 ATP2B4 ATP5F1B ATP5F1D ATP5IF1 ATP5MC1 ATP5MC2 ATP5MG ATP6V0B ATP6V0E1 ATP6V1G1 ATP7A ATP8A1 ATP8B2 ATPAF2 ATR ATRNL1 AUNIP AURKA AURKAIP1 AVPI1 AXL AZGP1 B3GALT4 B3GAT3 B4GALT5 B9D1 BABAM2 BACH2 BAG1 BAG2 BAG3 BASP1 BATF3 BAX BBLN BCAP29 BCAR3 BCAT2 BCHE BCKDHB BCL10 BCL2L11 BCL2L2 BCL7B BCL9 BDH2 BECN1 BEST1 BHLHE41 BIN2 BIRC5 BLCAP BLM BLTP2 BLVRA BMI1 BMP2 BNC1 BNC2 BNIP2 BNIP3L BOP1 BRCA1 BRD3 BRD9 BRMS1 BRPF1 BRSK2 BTAF1 BTBD3 BTD BUB1B BUB3 BUD23 BUD31 BYSL BZW1 C14orf93 C1QB C1QBP C1orf159 C1orf54 C2CD5 C3 CA12 CAB39 CACNA1C CACNA1G CACNA1I CACNA2D1 CACNB4 CACYBP CALCOCO1 CALCOCO2 CALCRL CALML3 CALU CAMK2N1 CAMSAP2 CANT1 CAPG CAPN11 CAPN15 CAPNS1 CAPZA2 CAPZB CARD9 CARF CASC3 CASP10 CASQ2 CAT CAVIN1 CAVIN2 CBFA2T3 CBLC CBX5 CBX6 CCDC121 CCDC86 CCDC9 CCHCR1 CCKBR CCL16 CCL18 CCL22 CCL5 CCN2 CCN4 CCNA2 CCNB1 CCNB2 CCND3 CCNF CCNG1 CCNH CCNL1 CCPG1 CCR4 CCS CD151 CD163 CD2 CD226 CD2BP2 CD300A CD320 CD44 CD48 CD53 CD55 CD59 CD68 CDADC1 CDC123 CDC20 CDC23 CDC25A CDC25B CDC42 CDC42EP1 CDC7 CDCA3 CDH15 CDH2 CDH20 CDH6 CDH9 CDIPT CDK1 CDK12 CDK2 CDK2AP1 CDK2AP2 CDK4 CDKN1A CDKN1C CDKN2A CDKN2AIP CDKN3 CDON CENPA CENPB CENPF CENPM CENPN CENPU CEP112 CEP152 CEP192 CEP68 CERS4 CETN2 CFAP20 CFAP410 CFAP44 CFAP74 CFH CHCHD7 CHD1L CHEK2 CHL1 CHMP1A CHMP3 CHMP4A CHMP7 CHN2 CHRNA10 CHST1 CHST10 CHST11 CHST3 CHSY1 CIAPIN1 CIC CIRBP CISD1 CIT CITED1 CKB CKS1B CKS2 CLASRP CLCF1 CLCN6 CLDN10 CLDN11 CLEC10A CLEC4A CLIC4 CLIP1 CLIP4 CLK3 CLN3 CLN8 CLNS1A CLPB CLSTN1 CLTA CLTB CLTC CLTCL1 CLUH CMC2 CMKLR1 CMPK1 CNDP2 CNGA1 CNIH3 CNKSR2 CNNM1 CNNM2 CNOT6 CNOT7 CNP CNTLN COA3 COL17A1 COL21A1 COL8A1 COMMD3 COMMD4 COMP COPB1 COPE COPG1 COPS4 COPZ2 COQ2 CORIN COX15 COX7A2 COX8A CP CPD CPEB1 CPLANE1 CPLX2 CPNE1 CPNE3 CPSF4 CPSF6 CRADD CRISP2 CRKL CRLF3 CRMP1 CROCC CRTAM CRYL1 CSE1L CSF1 CSGALNACT2 CSK CSNK1G3 CSPP1 CSRNP3 CSRP1 CSRP2 CSTB CSTF2 CSTF2T CTAGE9 CTDSP2 CTNND1 CTPS1 CTSB CTSK CUEDC2 CUX2 CWH43 CXCL3 CYB5R1 CYBC1 CYLD CYP11A1 CYP1B1 CYP2R1 CYP39A1 CYP51A1 CYP7B1 DAG1 DAGLA DARS1 DBF4 DBF4B DCAF17 DCAF6 DCAF8 DCLRE1C DCTD DCTN5 DDB2 DDRGK1 DDT DDX10 DDX17 DDX23 DDX25 DDX31 DDX39A DDX46 DDX47 DDX54 DDX60 DECR2 DEDD DENND1B DENND5A DENND6B DENR DEPDC5 DGCR2 DGKI DGKQ DHCR7 DHDDS DHFR DHX15 DHX32 DHX57 DIMT1 DIP2C DIPK2B DLD DLG3 DLGAP5 DLL3 DMAC2 DMD DMPK DMXL2 DNAH17 DNAH6 DNAJA3 DNAJB1 DNAJB5 DNAJC1 DNAJC11 DNAJC17 DNAJC7 DNAJC9 DNM1 DNMT3A DNMT3B DOCK1 DOCK4 DOK3 DOK5 DOLK DOP1A DPEP2 DPH2 DPH5 DPM1 DPYSL2 DPYSL4 DR1 DRC3 DRICH1 DSC3 DST DSTN DTL DTYMK DUSP11 DUSP14 DUSP2 DUSP3 DUSP4 DUSP6 DVL1 DYNC2H1 DYNLL1 DYNLRB1 DYNLT1 DYNLT3 DYRK1A EBNA1BP2 EBP ECE1 ECI2 ECPAS EDC3 EDF1 EDNRB EED EEF1A1 EEF1A2 EEF1D EEF1E1 EFCAB11 EFCAB14 EFCC1 EFHD1 EFNA1 EFNA5 EFNB2 EFS EGFL7 EGLN1 EIF2AK1 EIF2B2 EIF3A EIF3B EIF3K EIF4A1 EIF4B EIF5 ELF2 ELF4 ELL ELOB ELOC ELOVL6 EMC2 EMC3 EMC6 EMC8 EMC9 EMCN EML2 EML3 EMP3 EMSY ENO1 ENTPD1 ENTPD4 EOLA2 EPB41L2 EPB41L5 EPHA4 EPHB1 EPN3 EPPK1 EPRS1 EPS15 EPS15L1 ERBB2 ERCC6L ERCC8 ERG28 ERGIC2 ERH ERI2 ERI3 ERLIN1 ERLIN2 ERO1A ERO1B ERP29 ESD ESM1 ESPL1 ESR2 ESRP1 ETF1 ETFA ETFB EXOC3 EXOC5 EXOSC4 EXOSC8 EXT1 EXTL1 EZH2 F12 F13A1 F2R F2RL1 FABP5 FADS1 FAF1 FAH FAM110D FAM114A2 FAM149B1 FAM162A FAM163A FAM216A FAM50A FAM8A1 FANCE FANCI FARS2 FARSA FASTKD4 FAU FBL FBLN5 FBXO21 FBXO28 FBXO40 FBXO5 FBXO7 FBXO9 FCER1G FCGR2B FCGR2C FCHSD2 FECH FEN1 FERRY3 FEZF2 FFAR3 FGD2 FGD6 FGF12 FGF5 FGF7 FGFBP1 FGFR2 FGR FHL1 FHL3 FIG4 FIRRM FJX1 FKBP11 FKBP3 FKBP5 FLCN FLNB FLNC FLOT2 FLVCR2 FN1 FNBP1L FNDC3A FNDC3B FOXI1 FOXK2 FOXM1 FOXN1 FOXP3 FRAT1 FRMPD1 FRMPD4 FRS2 FRS3 FUBP1 FUS FUT1 FZD1 FZD10 FZD3 FZD5 FZD9 GAA GAB1 GAB2 GABPB1 GABRA1 GABRA3 GABRA4 GAGE1 GALE GALK1 GALNT10 GAPVD1 GAR1 GART GAS6 GATA2 GATAD1 GATD3 GATM GCA GCH1 GCLC GCLM GCN1 GCNT3 GDAP2 GDF10 GDPD2 GEMIN4 GFAP GFOD2 GFUS GGA3 GGCT GGNBP2 GINS1 GINS3 GINS4 GJA1 GJC2 GLA GLB1 GLG1 GLI3 GLOD4 GLRX GLRX3 GLT8D1 GMDS GMFG GMPR GMPR2 GNA13 GNAS GNAZ GNB5 GNE GNG12 GNG5 GNL3 GNPDA1 GOLGA7 GOLPH3 GOLT1B GOSR2 GPAA1 GPI GPN1 GPR153 GPR157 GPR162 GPR171 GPR19 GPR37 GPR4 GPS1 GPSM3 GPX4 GRAMD1B GRAP GRAP2 GRB7 GREM1 GRIK4 GRIN1 GRIN2C GRK4 GRM1 GRPEL1 GRSF1 GSAP GSPT1 GSR GSS GSTA3 GSTM4 GSTM5 GSTO1 GTF2A2 GTF2E1 GTF2E2 GTF2H4 GTF3A GTF3C2 GTPBP1 GTPBP2 GUCY1B1 H1-0 H2AC8 H2AX H2BC21 H2BC5 HACD2 HADHA HARS1 HAS2 HAT1 HAUS5 HAX1 HBP1 HDAC1 HDAC4 HDDC2 HERC4 HERPUD1 HES2 HEXB HEY1 HGH1 HINFP HIPK2 HIRA HIRIP3 HJURP HLA-DOA HLA-DQA1 HLA-DQB2 HLX HMG20B HMGB2 HMGCS1 HMMR HMOX1 HNRNPA1 HNRNPA2B1 HNRNPA3 HNRNPC HNRNPD HNRNPDL HNRNPF HNRNPM HNRNPU HOOK2 HOXA7 HOXD3 HPS1 HPS5 HRAS HRH1 HRH3 HRK HS1BP3 HSD17B10 HSD17B12 HSD17B4 HSD17B6 HSF2 HSP90AA1 HSP90AB1 HSPA14 HSPA8 HSPB7 HSPBAP1 HSPG2 HTATIP2 HUS1 HYAL4 HYOU1 ICA1 ICAM3 ICMT ID4 IDH2 IDI1 IER5 IFI35 IFITM2 IFNAR1 IFNGR1 IFRD2 IFT140 IFT22 IFT27 IFT38 IFT56 IGFBP4 IK IKBKB IKZF3 IL13RA1 IL17RA IL22RA1 IL36R ILK ILRUN IMMT IMP3 IMPDH2 ING2 INKA2 INSIG1 INTS15 IPCEF1 IPO7 IQGAP1 IQSEC2 IRAK3 IRF2 IRF8 IRF9 ISCA1 ISCU ITCH ITGB1 ITGB1BP1 ITGB1BP2 ITGB3 ITGB5 ITGB7 ITM2B ITPKC ITPR2 IVD JADE1 JADE2 JCAD JHY JMJD4 JMJD6 JPH2 JTB JUN JUP KANK2 KARS1 KAT2B KAT5 KAT8 KATNBL1 KAZN KCNA1 KCNB1 KCNC1 KCNH6 KCNMA1 KCNMB2 KCNN4 KCNQ2 KCTD17 KDELR2 KDELR3 KDM1A KDM3A KDM3B KDM6A KERA KHDRBS2 KHNYN KIAA0319L KIAA1549L KIDINS220 KIF11 KIF16B KIF17 KIF18A KIF18B KIF20A KIF4A KIF5B KIFC1 KIRREL1 KLF13 KLF4 KLF8 KLHL12 KLHL25 KLHL26 KLRG1 KNL1 KNTC1 KPNA2 KPNA4 KPTN KRR1 KRT1 KRT10 KRT37 KRT5 KRT7 KRT9 L3MBTL1 LAIR1 LAMB3 LAMC1 LANCL1 LAPTM5 LARP4 LARS1 LARS2 LASP1 LATS1 LBR LCK LCMT2 LCP1 LDB2 LDHB LETM1 LGALS1 LGALS4 LHPP LIF LIG1 LILRA2 LILRB3 LIMS1 LIN37 LIN7B LIPA LMAN2L LMBRD1 LMF2 LMTK2 LOXL1 LPAR3 LPAR6 LPGAT1 LPXN LRCH4 LRFN3 LRIG1 LRP10 LRP12 LRP8 LRPAP1 LRRC20 LRRC41 LRRK1 LSM14A LSM4 LSM5 LSM7 LST1 LTBP2 LTBP3 LTBP4 LUC7L3 LY6E LY6G6C LY86 LYPLA1 LYRM1 M6PR MAB21L4 MACROD1 MAD2L1 MAD2L1BP MAEA MAF MAGED1 MAGED2 MAGI2 MALL MALT1 MAN1A2 MAP2K2 MAP2K3 MAP3K2 MAP3K4 MAP3K5 MAP4K1 MAP4K4 MAPK10 MAPK13 MAPK6 MAPK8 MAPK8IP1 MAPK9 MAPRE1 MAPRE3 MARCKSL1 MARK1 MARK3 MAST1 MAST2 MATR3 MAZ MBD1 MBNL1 MBTD1 MCL1 MCM3 MCM3AP MCM4 MCM7 MCM9 MCMBP MCOLN1 MCRS1 MCTS1 MCUR1 MDM2 MDN1 ME2 MEA1 MECR MED1 MED17 MED18 MED25 MED27 MED8 MELK MEST METTL1 METTL13 METTL17 METTL2B METTL5 MFAP2 MFN2 MGA MGAT4C MGLL MGRN1 MID2 MIF MINDY3 MIS18A MKI67 MKKS MKNK2 MKRN1 MKRN2 MLEC MLF1 MLLT10 MLLT11 MLPH MLX MLYCD MMP2 MMP24 MNX1 MOAP1 MOCS1 MON1B MORC2 MOSPD1 MPC2 MPG MPHOSPH6 MPPED1 MPPED2 MPZL1 MRAS MRFAP1L1 MRM3 MROH7 MRPL12 MRPL19 MRPL20 MRPL22 MRPL23 MRPL42 MRPL44 MRPL49 MRPL58 MRPS12 MRPS15 MRPS16 MRPS18A MRPS2 MRPS34 MRPS35 MS4A1 MS4A2 MSH3 MSN MSR1 MSRB1 MSRB2 MST1 MST1R MSX1 MT1F MT2A MT3 MTCH2 MTF2 MTG1 MTMR11 MTMR14 MTREX MTRF1 MTSS1 MTSS2 MUS81 MX2 MXD1 MXRA8 MYCBP MYDGF MYH7B MYL5 MYNN MYO1E MYO1F MYRIP MZB1 MZF1 N4BP2L1 NAA15 NAA50 NAALADL1 NACA NACAD NANS NAPA NAPG NAT10 NBEA NBL1 NCAPD3 NCAPH NCDN NCF4 NCKAP1L NCOA3 NCOR1 NCR3 NCSTN NDC1 NDC80 NDE1 NDEL1 NDNF NDRG2 NDST1 NDUFA1 NDUFA3 NDUFA5 NDUFA8 NDUFAF1 NDUFB11 NDUFS6 NDUFS7 NDUFS8 NDUFV2 NEB NECTIN1 NEK2 NEK4 NEK9 NELFB NEMP1 NENF NEU3 NFE2L1 NFE2L2 NFIC NFU1 NFYA NFYC NGFR NHERF1 NHERF2 NHLH1 NHP2 NIN NIPA2 NIPSNAP1 NIPSNAP3B NIT1 NIT2 NKAPD1 NLE1 NLRP1 NLRP3 NMB NME4 NME5 NME6 NOAZFP NOC2L NOC4L NOCT NOD2 NOL8 NOL9 NOLC1 NONO NOP10 NOP16 NOP2 NOP56 NOSIP NOTCH4 NOVA2 NOX4 NPEPL1 NPM1 NPM3 NPRL3 NPTN NPTX2 NPY NQO2 NR1H3 NR2C2 NR2F6 NR3C1 NRAS NRBP1 NRDC NRDE2 NRIP1 NRL NRXN2 NSA2 NSFL1C NT5DC3 NTRK3 NUCKS1 NUDCD3 NUP107 NUP153 NUP50 NUP58 NUP62 NUP88 NUSAP1 NXT2 NYNRIN OCA2 ODF2 OGDHL OGFOD1 OGG1 OLFML1 OMD OR10H3 OR12D3 ORAI3 ORC2 ORC3 ORM1 OSBPL8 OSBPL9 OXA1L OXTR P2RX7 P2RY10 P3H1 P3H4 P4HA1 PABPC1 PAFAH1B3 PAIP2B PAK3 PAK4 PALLD PARL PARP1 PARP2 PARVA PARVB PATZ1 PAX3 PAXIP1 PBK PBRM1 PCBD1 PCGF2 PCK2 PCLAF PCLO PCNA PCNP PCOLCE PCSK1N PCYT1B PDCD5 PDE3B PDE5A PDE6B PDE9A PDHX PDIA4 PDIA5 PDIA6 PDLIM2 PDLIM3 PDLIM4 PDPK1 PDXDC1 PDYN PDZD7 PDZD8 PEBP1 PEF1 PELP1 PER1 PEX3 PFAS PFDN1 PFDN4 PFN1 PGAP2 PGD PGLS PGM1 PGRMC1 PHB2 PHC1 PHC2 PHF20L1 PHF8 PHKA2 PHYH PHYHIP PIERCE1 PIGC PIGP PIGQ PIGV PIK3C2B PIK3C3 PIK3CA PIK3R4 PIN1 PIN4 PIP4K2B PITRM1 PJA2 PKM PKMYT1 PLA1A PLA2G12A PLA2G2A PLA2G4A PLAT PLCE1 PLCXD1 PLEK2 PLEKHA1 PLEKHA4 PLEKHA5 PLEKHG6 PLEKHH3 PLEKHM1 PLEKHM2 PLGRKT PLK1 PLOD3 PLPP2 PLPPR4 PLS3 PLSCR4 PLVAP PMF1 PMM2 PMPCA PMPCB PMVK PNISR PNMA2 POFUT2 POGK POLA2 POLD1 POLD4 POLE POLE3 POLR1E POLR1F POLR2D POLR2F POLR2G POLR2L POLR3B POLR3D POLR3E POM121 POMP POP4 POP5 PPA2 PPFIA3 PPIA PPID PPIG PPIH PPIP5K2 PPM1H PPME1 PPOX PPP1CA PPP1CC PPP1R12A PPP1R15A PPP1R16B PPP1R37 PPP1R3A PPP1R3C PPP1R8 PPP1R9A PPP2CA PPP2R2A PPP2R3A PPP2R3C PPP2R5A PPP2R5E PRAF2 PRC1 PRDM13 PRDM2 PRDM5 PRDX1 PRDX3 PRKACA PRKAR1B PRKAR2A PRKAR2B PRKCH PRKCI PRKD2 PRKG1 PRKN PRKRA PRMT1 PRMT2 PRMT3 PROS1 PROX1 PRPF39 PRPF4 PRPF40A PRPF8 PRPS1 PRR13 PRRC2A PRRG1 PRSS22 PRSS53 PRUNE2 PRX PSIP1 PSMA3 PSMA4 PSMA6 PSMB10 PSMB2 PSMB3 PSMB5 PSMB8 PSMC1 PSMC5 PSMC6 PSMD1 PSMD12 PSMD13 PSMD14 PSMD2 PSMD5 PSMD8 PSMD9 PSME1 PSTPIP2 PTER PTGES3 PTK2B PTMA PTOV1 PTPN1 PTPN12 PTPN13 PTPN21 PTPN4 PTPRC PTPRK PTPRT PTPRU PTTG1 PTX3 PUDP PUF60 PUM1 PWP1 PXDC1 PXMP2 QDPR QTRT2 R3HCC1 RAB33A RAB38 RAB5C RAB5IF RAB7A RAB8A RACGAP1 RAD51 RAD54L RAE1 RAI14 RAI2 RALBP1 RALY RAMP3 RAN RAP1GAP RAPGEF4 RAPGEFL1 RAPSN RARRES2 RASAL1 RASSF1 RBBP4 RBBP6 RBFOX1 RBM10 RBM15 RBM15B RBM25 RBM28 RBM3 RBM34 RBM42 RBM8A RCBTB1 RCC1L RCHY1 RDH5 RECQL5 REEP1 REEP5 REL RER1 REST RETREG2 REV3L REXO2 RFC2 RFC3 RFK RFNG RFPL2 RFTN1 RFWD3 RFX3 RGS14 RGS4 RHBDL1 RHCE RHOA RHOC RIC3 RIMS2 RIN2 RIPK1 RIT1 RITA1 RLN2 RMC1 RMND5B RNASE1 RNASEH2A RND3 RNF115 RNF125 RNF126 RNF14 RNF146 RNF167 RNF216 RNF24 RNF4 RNF6 RNFT1 RNMT RNPEPL1 RNPS1 RO60 ROBO1 ROBO4 ROCK1 ROR2 RORC RPA1 RPA2 RPE RPIA RPL10A RPL12 RPL14 RPL15 RPL19 RPL22 RPL23A RPL26L1 RPL27 RPL27A RPL28 RPL30 RPL31 RPL32 RPL34 RPL35 RPL36 RPL36AL RPL37A RPL39L RPL4 RPL6 RPL7A RPLP0 RPN1 RPN2 RPP30 RPRD2 RPS13 RPS14 RPS15A RPS19 RPS23 RPS24 RPS29 RPS4Y1 RPS6 RPS6KA1 RPS6KA4 RPS6KB1 RPS6KC1 RPS7 RPS9 RPSA RRAGB RRAGC RRP15 RRP1B RSF1 RSL1D1 RSPH14 RSRC1 RTF1 RTF2 RTRAF RUFY1 RUFY3 RUVBL1 RWDD1 RYBP RYR3 S100A13 S100A6 S100A8 S100PBP SAC3D1 SACK1E SACM1L SACS SAE1 SAMSN1 SAT1 SBSPON SCAF8 SCAMP2 SCAND1 SCAPER SCLY SCN2B SCNM1 SCRG1 SCYL2 SCYL3 SDC3 SDHB SDHC SDR39U1 SEC11A SEC14L2 SEC16A SEC61A1 SEC61B SEC61G SEC63 SEH1L SEL1L SELENBP1 SELENOT SEMA4F SEMA5A SEMA6A SEMA6C SENP3 SENP6 SEPHS2 SERPINB13 SERPINB6 SETD1B SETD3 SETD4 SETD6 SETDB1 SF3A1 SF3A3 SF3B4 SFN SFPQ SFRP1 SFSWAP SFXN1 SFXN3 SGCA SGTA SH2B2 SH2D3A SH3BGR SH3BP5 SH3GLB2 SHB SHCBP1 SHLD2 SHMT1 SIAH1 SIAH2 SIDT2 SIGLEC8 SIPA1L3 SIRT4 SKAP2 SKIC2 SKIC8 SKP1 SKP2 SLAMF8 SLC11A2 SLC12A9 SLC16A3 SLC16A4 SLC17A9 SLC19A1 SLC19A2 SLC1A6 SLC20A2 SLC24A2 SLC25A1 SLC25A11 SLC25A13 SLC25A14 SLC25A22 SLC25A38 SLC25A46 SLC25A5 SLC27A3 SLC27A5 SLC2A11 SLC2A3 SLC2A4RG SLC2A6 SLC2A8 SLC2A9 SLC30A9 SLC34A2 SLC35A1 SLC35B1 SLC35E1 SLC35E3 SLC35F2 SLC35F6 SLC37A4 SLC38A6 SLC39A4 SLC44A4 SLC49A3 SLC4A2 SLC4A3 SLC5A1 SLC67A1 SLC6A8 SLC75A1 SLC7A1 SLC7A11 SLC7A4 SLC7A6 SLC8A1 SLC9A2 SLC9A5 SLC9A8 SLIRP SLITRK2 SLITRK3 SMAD2 SMAGP SMARCA4 SMARCC1 SMARCE1 SMC4 SMC5 SMG5 SMIM7 SMNDC1 SMPD1 SMTN SNF8 SNPH SNRNP35 SNRNP40 SNRPA SNRPA1 SNRPB SNRPB2 SNRPD1 SNRPD3 SNRPE SNRPF SNRPG SNRPN SNTA1 SNUPN SNX3 SNX4 SNX5 SNX6 SOS1 SOX13 SOX3 SOX4 SOX5 SP110 SP4 SPA17 SPAG5 SPDL1 SPG21 SPIDR SPINT1 SPN SPOCK3 SPON1 SPON2 SPOP SPR SPRY1 SPTAN1 SPTBN5 SPTLC2 SQSTM1 SREBF2 SRM SRPK2 SRPRA SRPX SRRM2 SRSF11 SRSF3 SRSF6 SRSF7 SSB SSBP1 SSNA1 SSR1 SSR2 SSRP1 SST ST8SIA3 ST8SIA4 STAM2 STAMBP STARD7 STARD8 STAT2 STAT3 STIM1 STK17A STK24 STK25 STK38 STK39 STMN1 STMN3 STOML2 STON1 STUB1 STX1A STXBP1 STXBP5L STYK1 STYXL1 SUB1 SUGP2 SULT1A2 SULT1B1 SULT4A1 SUPT20H SUPT7L SURF1 SUSD4 SUV39H1 SUZ12 SV2A SYNCRIP SYNE1 SYNGR1 SYNM SYNPO SYT5 TACC3 TADA3 TAF10 TAF1A TAF5L TAL1 TANC2 TAOK3 TARDBP TARS1 TASOR TATDN2 TBC1D16 TBC1D22A TBC1D5 TBCB TBCCD1 TBP TBX3 TBX5 TBX6 TCEA2 TCF12 TCF3 TCN2 TCP1 TCTN3 TDG TEAD3 TECR TEFM TEKT2 TENM4 TENT4A TERF2IP TESK1 TESK2 TEX264 TFB2M TFR2 TGFB1I1 TGFB3 THAP4 THBS3 THNSL2 THOC2 THYN1 TIAL1 TIMELESS TIMM22 TIMM9 TIMP2 TIPARP TIPIN TLCD3A TLE1 TLK2 TLN2 TLR3 TM9SF2 TMC5 TMCO1 TMCO6 TMED5 TMED9 TMEM121 TMEM132A TMEM14A TMEM151B TMEM184B TMEM185B TMEM208 TMEM214 TMEM223 TMEM242 TMEM243 TMEM248 TMEM258 TMEM33 TMEM35A TMEM40 TMEM59L TMEM63A TMEM80 TMEM97 TMF1 TMLHE TMOD3 TMPO TMSB10 TMX1 TMX4 TNFAIP1 TNFRSF10C TNFRSF17 TNFRSF21 TNFRSF9 TNFSF10 TNFSF12 TNFSF14 TNFSF9 TNIK TNIP1 TNN TNNI3 TNNT1 TOMM34 TOMM70 TOP2A TOP2B TOR3A TP53BP1 TP53BP2 TP73 TPCN1 TPD52L1 TPD52L2 TPM1 TPX2 TRA2A TRAF3IP3 TRAIP TRAK1 TRAPPC13 TRAPPC3 TRAPPC4 TRAPPC6A TREX2 TRIAP1 TRIB2 TRIM13 TRIM25 TRIM26 TRIM45 TRIM46 TRIP10 TRIP13 TRMT1 TRMT13 TRPC1 TRPC4 TRPC6 TRPM1 TRPM3 TSHZ2 TSKU TSLIG3A TSPAN14 TSPAN4 TSPAN8 TSPYL1 TST TTC19 TTC23 TTC33 TTF2 TTK TTLL1 TTLL12 TUBA1A TUBA4A TUBA8 TUBB TUBB3 TUBB4B TUBB6 TUBGCP3 TULP3 TUSC3 TWF2 TXLNA TXNDC9 TXNRD1 TYMS U2SURP UBA3 UBA7 UBAP1 UBE2A UBE2D4 UBE2G1 UBE2H UBE2I UBE2L3 UBE2M UBE2O UBE2Q1 UBE2S UBE2Z UBL3 UBL4A UBXN6 UCHL5 UEVLD UFSP2 UGDH UMPS UNC119B UNC13A UNC13B UNC5C UNC93A UNG UPP1 UQCRB UQCRQ UROS USB1 USO1 USP1 USP12 USP15 USP16 USP22 USP24 USP27X USP33 USP48 USP6NL UTP11 UTP6 UXT VARS1 VAT1 VDAC1 VDAC3 VEGFA VEGFC VEGFD VEZF1 VGLL4 VHL VIM VIPAS39 VKORC1 VPS11 VPS16 VPS26C VPS28 VPS39 VPS51 VPS52 VPS72 VPS9D1 VRK1 VSIG10 VSIG4 VTN VWA5A VWF WASF2 WBP1L WBP4 WDR19 WDR3 WDR37 WDR43 WDR45B WDR46 WDR47 WDR62 WDR74 WDR82 WIPF2 WIPI2 WIZ WNT11 WNT6 WSB1 WSB2 WSCD1 WWP2 XDH XPC XPNPEP2 XPO1 XPOT XRCC6 YARS1 YARS2 YES1 YIF1A YIPF1 YJU2 YJU2B YKT6 YPEL5 YRDC YWHAZ ZBP1 ZBTB1 ZBTB14 ZBTB22 ZBTB24 ZBTB33 ZBTB44 ZBTB5 ZC2HC1A ZC3H3 ZCCHC2 ZCCHC24 ZCCHC4 ZCWPW1 ZDHHC24 ZDHHC4 ZDHHC6 ZDHHC7 ZFAND3 ZFP36 ZFP36L1 ZFP37 ZFP69B ZFR2 ZFYVE26 ZKSCAN3 ZMPSTE24 ZMYM3 ZMYND10 ZNF107 ZNF117 ZNF12 ZNF132 ZNF133 ZNF135 ZNF136 ZNF154 ZNF165 ZNF197 ZNF212 ZNF222 ZNF224 ZNF227 ZNF232 ZNF234 ZNF235 ZNF250 ZNF276 ZNF277 ZNF329 ZNF343 ZNF395 ZNF430 ZNF440 ZNF442 ZNF460 ZNF468 ZNF473 ZNF484 ZNF500 ZNF506 ZNF510 ZNF518A ZNF550 ZNF562 ZNF593 ZNF672 ZNF675 ZNF688 ZNF692 ZNF75D ZNF768 ZNF813 ZNF839 ZNF84 ZNHIT3 ZPR1 ZRSR2 ZSCAN32 ZSCAN9 ZWILCH ZWINT
